Paper: PMC7997661
Gene lists read by software from the paper's tables and supplementary files (Rummagene). Names were converted to human gene symbols, whatever the organism studied; row order is not kept.

Column: elife-61313-fig6-data1.xlsx-Sheet1-Gene
Caption: Source data for Figure 6C
Genes (16): LRRC8E FLT1 TRPV4 CDH5 LRRC8A VWF NOS3 KDR PIEZO2 VEGFA PIEZO1 CD36 ICAM1 LRRC8D PECAM1 EPOR

Column: elife-61313-supp1.xlsx-Endo_marker-Unnamed_0; elife-61313-supp1.xlsx-Endo_marker-Unnamed_1; elife-61313-supp1.xlsx-Endo_marker-Unnamed_2
Caption: and tumorigenesis, including GADD45, IL-8, p70S6K (mTOR), TREM1, angiopoietin, and HGF signaling (Figure 6, **Supplementary file 1**)  RNA sequencing data of human umbilical vein endothelial cell (HUVEC) treated with Ad-shScr and Ad-shLrrc8a
Genes (18): VWF LRRC8A KDR TRPV4 PIEZO1 PECAM1 EPOR CD36 VEGFA NOS3 FLT1 LRRC8D LRRC8E CDH5 LRRC8C PIEZO2 LRRC8B ICAM1
